Paper: PMC8642543 (part 2 of 3)
Source: Rummagene, which extracts columns of genes from supplementary tables. Genes are given as human symbols even where the study used another organism, and not in the table's order.

Column: 41467_2021_27153_MOESM5_ESM.xlsx-DEP_RNAseq_Results-Ensembl
Caption: mitochondria we first employed RNA sequencing (RNA-seq) based transcriptomics (Supplementary Data 1). We identified 1**2**  Supplementary Data 2
Genes (1178): ACE, RBP1, KRR1, CD109, ACSL5, MGAT5, NUDT14, ARHGAP15, SLIT3, CCDC39, FAM111A, JPH1, IL3RA, SHROOM4, PRKCH, PRPF6, TAPT1, RNF125, MILR1, LRRC3B, REEP5, RIPOR3, FCER1G, DCBLD1, HIRIP3, PDE9A, PLXNB2, TMEM74B, MSI2, OSTF1, BTBD19, GPX3, HMCN1, KANK3, EFNA1, GGT5, TM4SF18, TNFRSF4, LZTS1, EIF1AX, CIMIP2B, NETO2, SCML1, PON2, VIPR1, NFATC4, BST2, IL2RB, DOCK9, CPT1A, PPM1J, TGFB1I1, MAST4, TSR1, AFDN, KLHL4, ISYNA1, SH3TC2, CAMK2G, IGFBP2, PPP1R14A, MFAP2, KCND1, ADAMTS10, SDC3, NLRC5, TNFRSF14, ASB9, PLCG2, NIPAL3, SYCP2, CLIC5, SPRED1, ZNF521, F2R, MAPK3, CARD6, IGFBP3, ABO, LSR, CD52, PALS1, STXBP5, ARHGEF15, PDIA4, EPB41L4A, SULF2, COPS3, NECAP2, EXOC3L1, MAN2B2, TSHZ2, CCN4, MED14, NCOA7, MMP14, BCAM, USP6, PODXL, ZBTB6, CRYM, FXYD5, MYCT1, PPM1F, CTSS, NRP1, VSIG4, SH2B3, TANC1, FBXL17, ZNF853, ZBTB44, WDR43, TUT4, GALNS, DIPK2B, GATA3, RCC2, COL5A3, LAMA4, LAPTM5, FCGRT, TET3, SHKBP1, ICAM2, FAM131B, PCGF2, ASB5, LMF2, GALNT18, MXRA5, ARHGEF26, MYO6, FEM1A, COL3A1, TOMM70, N4BP3, CBX2, DECR1, CHST2, FOLR2, MGLL, SPI1, YTHDF3, RFX8, SYPL1, P2RY8, INHBB, UBE2B, CORO1B, CYB561, THY1, EDNRA, AKNA, GASK1B, FGD5, RNF152, BCL6, MMD, LRRC8A, UQCRQ, ADGRL2, SIRT7, SURF6, ATP2A3, PHTF2, WBP11, ARF3, MAP3K12, ELOVL5, APP, RECQL4, KDELR3, CMTM3, MAML2, ERG, TECPR1, TP53I11, LILRB5, VANGL1, MAPK4, TAB2, FREM2, SH2D1B, INTS6L, ITPRIPL1, PRR11, EHD2, IRAG1, KCTD15, IRX3, SH3TC1, WASF2, PCDH1, USHBP1, EPM2AIP1, STAT6, DENND2A, PALD1, ITM2A, FOXJ3, OLFML1, GPIHBP1, TMEM44, KCP, GEMIN4, PPP6C, SLC27A3, CCDC85A, GNAI1, PRKAR2B, HADH, WFS1, GFM1, PLEKHA8, WWC3, RASAL3, CCDC88C, UNC5B, ARL6IP5, FXYD6, STAMBPL1, SUV39H1, KIFC3, VWF, ZNF197, PEAR1, NT5C2, ABRAXAS2, A2M, SVEP1, LIMS2, HABP2, AARS1, GIMAP2, SMCO1, ARHGAP25, RMND5A, BTN3A3, PPP1CB, PKD1L1, TM4SF1, GRN, GIPC3, CDC20, VAT1, ADAMTSL3, CRYBG1, ARHGEF17, ASB4, TNFSF10, SMIM10L3, PAFAH2, MOB3B, RASSF2, CACNA1C, GJD3, F11R, TBC1D17, RAPGEF5, JAM3, MMRN2, FLRT3, CD81, WNT5A, SYDE1, SAMD9, TAGLN2, LARP4, SACS, MCTP1, PLXDC1, PITPNM1, SSC5D, RAPGEF3, LRRC8C, CRIP1, TAL1, CNOT12, TMEM245, CASC3, C3, N4BP2L2, HNRNPDL, TCIRG1, FCN3, TCIM, HAPSTR1, MBOAT2, GNAI2, TMEM205, CD248, PDIA3, TBC1D9, CACNB3, CCM2L, DOK4, SPAG5, MAST3, FADS2, SLC12A4, RPL5, LHFPL6, GNG11, ROBO4, SEPTIN11, COL22A1, KCNE4, GAS2L1, TGFBR2, ATP8A1, HIVEP2, CD44, FABP3, CCDC188, COL5A1, RHOT1, DCAF6, FDFT1, RCBTB2, BGN, DPYSL2, SH3BGRL2, CADPS2, MMP11, TLR4, ARSA, EFNB3, ACSL1, CDH5, NOTUM, TGM2, PCK2, PARVA, GNB1, LINGO1, CD209, MORC3, LTN1, SLC9C1, SPON2, SNX5, SSTR2, RAB2A, CASP4, B3GNT2, CPNE8, C1QC, PLEKHG3, TCF4, OS9, AGAP2, PLVAP, SH3BP2, CDC14B, ADGRL1, ADCY4, SOCS6, STK10, CCDC127, CBX7, NPDC1, AQP1, CAP1, ATP8B1, SRGN, SCAF8, NUP153, FBXO21, ANXA1, CAPN7, FGD3, CAAP1, ADCYAP1R1, FMNL3, CCDC74A, ATXN1, PABPC1L, TRIM32, THBS4, KAT7, MPEG1, CHD3, ATF1, MUC3A, PLEKHG2, RGCC, PRKAG3, PIK3CD, SOX7, TIMP3, CLDN15, PTGES3, CHST1, SHANK3, TARS3, ANO5, S100A4, COL6A3, ATP8B2, PATL1, COL1A1, TBX2, EPAS1, CPE, ASH1L, ADSL, ATP2B4, ZFX, OLFML2A, ADAM15, UTRN, AIF1L, VWA1, GPAT3, KCNJ8, NID2, RRM2B, RHOBTB3, CASP1, IL10RA, ACBD3, TRIB2, CCDC80, NOVA2, IL17RA, FABP5, SEMA5B, TIMP2, PPP1R16B, SLFN13, PSME2, MACO1, WIPF1, CD93, FYN, TESC, ENTPD1, C1QA, ADGRB2, S100A10, NNMT, PGGHG, STK38, SLC43A3, MAPK11, CLIC1, MEF2D, COXFA4L2, TDRD10, PLCB2, FBXO45, COLGALT1, FYCO1, EPB41, PTPN4, LIMD2, LGI4, PAQR8, HECW2, SERPINH1, GPBP1, RNASE1, GABBR1, THSD7A, TRPC6, LDB2, FAM184B, COL15A1, MVP, LGALS9, TOR1AIP1, POU4F1, CCNJL, TSLIG2, H1-10, PTPN3, SERINC5, HYAL2, SLCO3A1, ACOT11, TSPAN13, PSME4, ETS1, GMIP, ADAMTS7, TMSB10, TES, SERBP1, PRICKLE4, COL4A2, DLC1, USO1, HMGCS2, GRAP, SEMA5A, SH3BGRL, TGFB1, IFI27, MYO15B, GATM, DEPDC7, NKG7, RGS5, EPB41L1, MYO10, UTP11, XXYLT1, DPP4, STRN3, C4orf54, RAB5C, TRANK1, ITGA5, TSPAN9, FKBP1A, ATL2, GMFG, APOBEC2, P2RX6, PTPRB, CD300LG, KIF21A, MANSC1, MEIS3, VSIR, C20orf202, PDE1B, MYOC, KCNS3, LAMP1, ADAM12, NDOR1, CCDC43, CRKL, UFSP2, S1PR1, MLF1, ELK3, MDGA1, PRRG3, TTYH3, APOL3, ADIRF, SLC25A34, HSPA14, ADAP2, ZNF777, FES, DIPK1B, NAXE, C6, CEP20, NCK1, PRPF40A, GRK5, XPOT, STING1, TIE1, NLRC3, CCNK, RASGRF2, POMT1, CTHRC1, MECOM, SCARF1, CD53, E2F6, TRIM5, TUSC3, MYH9, CTSZ, LRIF1, MYH10, SEZ6L2, MAP4K2, CASP10, RBM18, CD36, RAB3GAP1, CFD, MARCHF7, BTN2A2, DACT3, PEAK1, SYNCRIP, GTF2H5, SGCD, ATP6V1G1, PML, GNG2, NOL4L, FBXL7, WAS, MIF, CBLL1, SH2D3C, NDFIP2, IGFBP4, GARIN1A, ARHGEF1, HLA-G, UBE2V2, TINAGL1, LAMC3, RPL3L, NRROS, TJP1, PDGFRB, KIT, TOM1, ARHGAP27, FAM43A, ZNF654, CRIP2, PCNP, ADGRL4, CYB5R3, PTPRK, PLXDC2, GUCY1A1, FLT4, DOCK6, ITGA6, DCAF8, APCDD1, DDX19A, ARNT2, PIK3R3, COL4A1, NDC80, MYO1B, TEAD1, C1orf54, IVNS1ABP, AGRN, PHACTR4, ERF, LCP2, NHSL1, LY6H, SHC2, ITGA2, TMOD3, UCP2, EMP1, UBE2G1, TCN2, PRICKLE2, REC8, DOCK1, PGF, TSPAN7, TXLNB, RIN2, SEL1L3, PIP4K2A, EFNB2, RAP1GAP2, TMEM176A, NOD1, DBNL, NR5A2, COLEC12, FNBP4, LIN9, PARVG, MCAM, FUT1, C1orf162, COL5A2, ARAP3, EML4, STAB1, TMSB4X, SIPA1L2, EXOC3L2, HLA-B, BMPER, RASIP1, PLEKHG5, PPM1A, NT5DC2, PCDH17, VAPB, GBP4, ALPL, MFSD6, ESM1, PUS3, EGFL7, SH3PXD2B, HOXB3, GIMAP1, LOXL2, CARD10, CDH23, PFKP, RBP7, LAMA5, HIP1R, FOS, CYBC1, RBPMS, SH3RF1, IGF2, MYOF, OLFML3, COTL1, PCSK5, CAV2, PPARG, MED25, FRYL, INF2, KANK2, LCP1, ORAI2, RHOB, SEC24B, SGIP1, TNFRSF21, PTCHD4, NLRP1, SEMA6A, MDN1, CXCL16, CUL5, PLXND1, LOC728392, CAVIN2, COX4I2, BCL6B, RBM48, COL28A1, SHISA5, ZBTB46, ADM5, MYLK2, PRCP, MAP3K6, DLL4, VASH1, FZD4, KBTBD4, BMP1, SGF29, SCML2, TAF1C, NOS3, NFATC3, TSPAN4, PLCG1, CDK5RAP2, DPY19L2, ARPC5, LAMB1, CACNA2D4, MITF, RCN3, ZMIZ1, GBP3, COL6A1, ANP32E, HSPG2, STARD7, TMEM120A, SIPA1, SH3BGRL3, ARHGDIB, CLINT1, CRY2, RAMP2, IQSEC3, PDE2A, DIP2C, VEZT, PPP2R2A, LYN, IGSF22, LOC441239, LIPE, CEP85L, BRF2, KIF26A, PIEZO1, PCDH12, OIT3, ADA, CYGB, CLDN5, ARPC1B, COL12A1, RSL1D1, TIPE1, LRCH1, FKBP9, RPS6KB1, CEBPG, PPIB, VIM, NOTCH4, FZD6, SLFN12, GAS2L3, ADA2, ANKRD46, PTGIS, IREB2, COL6A2, MAP1A, BPHL, PAPSS2, APOBR, YEATS2, CPNE2, KIRREL1, GPSM3, ESRRG, NEURL1B, EFNB1, PITPNM2, GJC1, ARHGAP31, APOL1, MMP28, ITM2C, ASPN, HLA-DRB5, FBXO34, CMIP, FHIP1A, FBXW7, AOC3, NFE2L3, LGI1, TFPI2, SGCB, CSF1R, GUCY1A2, H1-0, MOV10, PPP1R2, FLI1, TMEM150A, FIGNL2, ACLY, GLT1D1, ABLIM3, CTSD, ERAP2, EFR3B, FKBP10, KIAA0930, SLC44A5, LURAP1L, EPHB4, SH3KBP1, GIMAP6, FSCN1, MKNK2, ZCCHC9, RUSC1, VSIG2, HTRA1, CALD1, EBF4, CX3CL1, ADAMTS2, EFCC1, RPA1, NIBAN2, PTPN18, CLEC3B, AIF1, TMEM163, ITGA1, TP63, PYGB, TCEA1, KLHDC3, GSN, COLEC11, CKMT2, CASP8, LOXHD1, EIF4A2, STON1, CLIP2, LDAF1, HIF3A, CREBBP, HMMR, HAS3, IGFBP7, CNST, NAA50, ITPKB, STARD8, RGL1, MFNG, RAB7A, BTBD1, TDRP, TSPAN14, GRPEL2, ALOX15B, TNFRSF25, S100A11, PRR5L, CECR2, IQGAP2, DOCK10, SMTNL2, PAG1, MATCAP1, LXN, GPR160, CILP, CYFIP1, S100A16, PXDN, HIP1, TTC33, CD68, HOXB7, LFNG, ATP10A, VASP, PTPRE, LRRC66, HDAC7, LPAR6, STARD9, FHL2, MTREX, MARCKSL1, SP4, CYYR1, ABI3BP, PLS3, ANK3, HIF1A, EEF1A1, SYNGAP1, PNP, LONRF1, PKDCC, ECE1, IQCK, RBM24, EMP2, NAV1, HELZ2, HCLS1, HDAC1, NBEAL2, SEPTIN4, VILL, RASD1, TMC7, SPTAN1, KLRD1, SLC24A1, CEBPZ, HOXD3, DTNA, TMEM88, CAPN11, CCDC25, OTUD6B, DEK, OAS2, PRKD2, FYB2, MAP3K4, DEPP1, IFITM3, EDNRB, TBCD, BTNL9, KDR, SERTAD2, ESAM, PPP3R1, MAP3K11, IFI16, NDRG2, SYT11, ALDH1B1, LPCAT2, PKN3, GPX8, CD34, PNRC1, TRAM2, C1orf167, PRP4K, FXR1, ASAP2, NPR1, ZNF25, PRKAR1A, STOM, MYD88, KREMEN1, HLX, MARCHF6, SGCE, IGIP, KANSL2, SPRED2, HID1, GDPD5, DUSP10, PSTPIP2, COQ8A, NUCKS1, HEXIM1, ITGA4, HSPA12B, NEK10, ERBB4, SLC49A3, SFXN3, TMEM255B, CHPF, APLNR, RAP2C, CRMP1, MCUB, MKI67, RPL3, HPCAL1, PGM2, C1QTNF9, SV2B, TFEB, CAB39L, PPP1R27, CMKLR1, ADGRA2, ABR, FHL3, EVA1B, MS4A6A, ODF2, ZNF41, TMEM106B, GIMAP7, JAM2, AKAP6, GJA4, FAR2, NOTCH1, FRMD4A, GBA2, RAB12, SLC25A20, ATG16L2, SEC24D, RILPL2, PLTP, DCHS1, PNKP, TCEA3, IL16, CD99, SEMA3G, ADGRG1, CDIPT, SNAI3, GPR161, PHKG1, ACR, SRGAP2, ENPP2, TEK, EEF1G, THRB, PIK3R6, GIMAP4, TMEM132A, NID1, EHD4, GNB4, ECSCR, NRP2, STK32B, LEAP2, CSGALNACT1, VXN, LOX, MSN, MAPK6, PPM1H, NRN1, C1QB, COL18A1, FABP4, SLC38A10, KL, DUSP4, TBX21, MIA2, PFKL, ATP10D, SNAI2, CLEC1A, CDC42EP1, GLIPR2, JCAD, PECAM1, LIPA, MLKL, C1QTNF1, COL1A2, TSPAN18, FOXP1, CETP, PTAFR, ARHGAP29, S1PR3, ELMO1, CAV1, GJA1, SEPTIN8, NOTCH3, CDH24, ARHGAP4, USP32, NYNRIN, STEAP4, MYL12A, RHOC, ZDHHC13, BMPR1B, GSDMD, PPP2R3A, ARRB1, CSTB, GIMAP8, IRF3, AGPAT4, NOAZFP, DACH1, KLHL5, TLR2, EMSY, CHST11, CLEC14A, LAIR1, ABI3, OSBPL10, CAPN3, SLCO1C1, KLHL6, G3BP1, SPARC, SLC25A30, ADGRF5, CAMK2N1, CXCR4, PRND, ESCO1, ZNF680, PINK1, FOXS1, MEOX2, DCLK2, EGFLAM, EMCN, LNX1, ITPR1, PHF20, ZNF273, TRERF1, SACK1D

Column: 41467_2021_27153_MOESM5_ESM.xlsx-DEP_RNAseq_Results-Gene_Name
Caption: mitochondria we first employed RNA sequencing (RNA-seq) based transcriptomics (Supplementary Data 1). We identified 1**2**  Supplementary Data 2
Genes (1179): CYYR1, CCNJL, PSME4, PHF20, EFNB1, COL6A2, E2F6, GPR160, ACSL5, SYDE1, CMTM3, TAPT1, AARS1, TCIM, LAMP1, IRX3, INHBB, VXN, FGD5, SH3BGRL2, SRGAP2, SVEP1, ZNF853, FLRT3, MAST4, SV2B, TSHZ2, TAF1C, ARF3, MOV10, CMKLR1, ADGRF5, CD68, CCDC127, TMSB10, UTP11, ABLIM3, LRRC8C, CRIP1, HOXD3, PDGFRB, ETS1, STAB1, MARCKSL1, CXCL16, IRAG1, SYPL1, GALNT18, CASP4, DPYSL2, A2M, CAV2, ARHGEF17, TSPAN7, KANK3, NDC80, PLVAP, CYFIP1, MORC3, RBP1, LSR, APOBEC2, OIT3, USP6, BTBD19, BTN2A2, CD53, TUT4, LRCH1, LPAR6, IGF2, FLI1, ARSA, JAM2, ATP8B2, PTPRE, C4orf54, MAN2B2, MAST3, PTPN18, NEK10, CRIP2, LZTS1, STAMBPL1, CCDC88C, ZNF41, HIVEP2, LY6H, NECAP2, TMEM255B, NNMT, ACLY, ZBTB6, VSIG4, BMPER, PODXL, NRP1, RMND5A, FGD3, DPP4, UBE2B, ADAMTS2, FOS, LAIR1, STK38, C3, NOTCH4, FMNL3, C1QB, ITPKB, RNF152, MTREX, ITM2C, GNG11, ECE1, NKG7, SLCO1C1, KCNE4, STON1, RBM18, GMFG, NOS3, ORAI2, CARD10, SERBP1, CYBC1, PITPNM1, EDNRB, LEAP2, KLHL4, PXDN, KIFC3, MMP11, CAPN3, FABP3, LURAP1L, TTC33, GIMAP4, SDC3, NFATC4, FUT1, RASIP1, ANXA1, GPAT3, ZFX, SLC49A3, ZNF521, LILRB5, MARCHF6, NUCKS1, RHOBTB3, FXYD6, ATP2A3, PML, MYL12A, CETP, MMP14, RHOB, RAPGEF3, PDE2A, LNX1, CLDN15, EGFLAM, RBPMS, HLA-B, STK32B, EPM2AIP1, CASP10, COL15A1, STING1, NT5C2, CLIC1, HFE, CREBBP, RPA1, FRYL, TNFRSF4, PLEKHG5, BTN3A3, GIMAP2, TNFRSF25, GAS2L1, OSTF1, OSBPL10, ELK3, MARCHF7, IFI16, CASP8, PNKP, GARIN1A, DCAF8, LGI4, PRKAG3, C1orf54, ITGA5, PIK3R3, CAMK2G, COLEC12, STAT6, ACR, MGAT5, NLRP1, MSI2, MPEG1, COL1A2, WASF2, FCGRT, ROBO4, SH3TC1, PRND, PPM1A, GJD3, THBS4, OAS2, MECOM, DLL4, AGPAT4, PLXNB2, CDIPT, GIMAP1, CDH24, SEMA5A, PDE9A, EBF4, SHKBP1, TFEB, PDIA4, FBXO21, SNX5, DOCK9, FES, PPM1J, CTSZ, NETO2, TGFBR2, MSN, GNAI2, EMP1, ARHGAP31, CSGALNACT1, ARHGAP15, MAP4K2, PSME2, TECPR1, ATP10A, SPRED1, LAMC3, ASB9, H1-10, C1QTNF1, SLIT3, SH3TC2, ABO, EMSY, NUP153, FIGNL2, IQSEC3, RRM2B, CHD3, FZD6, PUS3, SAMD9, DCHS1, IL17RA, AKAP6, KLRD1, TIPE1, CHST2, FBXO45, TSPAN14, ACOT11, CCDC74A, TRIB2, SCARF1, PPP1R27, ZNF25, COL6A3, HMGCS2, SLC44A5, ARRB1, ADAP2, TCN2, TMEM132A, VASP, HSPA14, PABPC1L, WNT5A, SRGN, PCGF2, RCBTB2, TMC7, GUCY1A2, ZBTB44, CDC42EP1, CNOT12, CDH23, CCDC43, LARP4, RBM24, PDIA3, LAPTM5, CRYBG1, FRMD4A, CLIP2, CLEC3B, MIA2, PTPRK, ZDHHC13, ATL2, KIAA0930, MAPK3, PCDH12, ZNF680, PPM1F, FYB2, TAL1, ITPRIPL1, CCNK, WFS1, ABR, GGT5, TMOD3, CAPN7, RCN3, CXCR4, ARL6IP5, NID1, CD44, CCN4, UCP2, ABI3BP, KIF21A, S100A16, CIMIP2B, FAM43A, TMEM205, AKNA, IRF3, RHOC, CD34, KANK2, BTBD1, SYNGAP1, PPP2R3A, CLEC1A, FBXL7, RPL3L, RAPGEF5, PAQR8, ARPC1B, C1QA, DOK4, DOCK6, NT5DC2, MEF2D, FABP4, LOC728392, KDR, PRR11, CDK5RAP2, SPI1, COTL1, SEC24B, MFNG, ERBB4, G3BP1, MAML2, FBXO34, UQCRQ, PRKD2, ERF, CORO1B, UFSP2, IGFBP3, CKMT2, JAM3, MILR1, USHBP1, RFX8, NR5A2, DIP2C, COL12A1, SH3BP2, IL16, ASB5, ELMO1, GPR161, PLEKHA8, VSIG2, PARVA, CD81, CEP20, FEM1A, FCN3, MLKL, STXBP5, DOCK10, LOXHD1, HLX, STK10, HADH, TIMP3, CPNE8, COL3A1, KLHL6, EVA1B, TBX2, PTPN3, MYO15B, TOR1AIP1, TSPAN13, H1-0, DECR1, CBX2, CDC14B, LHFPL6, APLNR, SNAI2, USO1, LINGO1, GTF2H5, FDFT1, COX4I2, COL4A1, PRR5L, PRPF6, CCDC85A, TDRD10, THY1, RBP7, JCAD, TNFRSF21, NBEAL2, ADGRA2, ASB4, HNRNPDL, AIF1L, IGIP, ZNF654, COQ8A, C6, ABRAXAS2, MED14, TINAGL1, STARD7, ZMIZ1, HLA-G, ADA, TRANK1, SMTNL2, ODF2, IL3RA, LAMB1, ITPR1, INTS6L, CD52, RHOT1, HAS3, MS4A6A, SSTR2, GIMAP8, PGGHG, TESC, BGN, RGS5, LGI1, MUC3A, ISYNA1, MAP3K4, ALDH1B1, CD300LG, TIE1, RASGRF2, SEC24D, CX3CL1, MGLL, MYOC, EEF1G, FBXW7, MANSC1, CLDN5, CEBPZ, INF2, SHC2, ARHGEF15, SLC25A34, PCSK5, EML4, CACNA2D4, CASP1, LDAF1, PSTPIP2, PAG1, IGSF22, OS9, HDAC7, CLINT1, GPBP1, SMCO1, ZNF777, NAA50, CBX7, NEURL1B, NOTCH1, ATF1, OLFML1, ITGA6, PITPNM2, CACNB3, STARD8, TSPAN4, COLGALT1, VAPB, TOMM70, TBCD, TBC1D17, PTCHD4, PPP1CB, ESM1, EPB41L4A, SFXN3, FAM131B, TEK, HMMR, APOL3, TRIM5, SSC5D, NDRG2, TBC1D9, DCLK2, TRAM2, LRRC66, KIRREL1, FAM111A, AGRN, DOCK1, SEMA3G, AOC3, CCDC39, PDE1B, PCDH17, EFNA1, ASPN, IQCK, ACSL1, TAB2, SERINC5, CPT1A, ADAM15, TARS3, MBOAT2, PPP1R16B, ADAMTSL3, KBTBD4, C1QTNF9, KCTD15, KANSL2, TMEM176A, PPM1H, MYO6, LMF2, SH3RF1, ACBD3, NID2, COLEC11, SPARC, NYNRIN, ANKRD46, TSPAN18, TEAD1, ADGRL2, SGCE, TXLNB, EXOC3L2, SYCP2, APOL1, PGF, SLC9C1, POU4F1, FOXJ3, GLT1D1, RAB12, SH3BGRL3, SGCD, LGALS9, EGFL7, SH3PXD2B, SYNCRIP, PRCP, GEMIN4, TP63, RIN2, SEMA6A, SCML2, BCL6, MMD, CALD1, MYH9, MYO10, SH2D1B, SH2B3, EHD2, MDGA1, NRP2, IQGAP2, PFKL, PHKG1, GNG2, PKDCC, THSD7A, WWC3, IGFBP7, COL5A3, LXN, REEP5, ENTPD1, TM4SF18, PALS1, APOBR, ARHGAP4, ARNT2, PGM2, SGCB, BST2, NOAZFP, GBA2, TRPC6, HLA-DRB5, ARHGAP27, ATP2B4, TSLIG2, CYB561, CRMP1, DACT3, HID1, MLF1, TFPI2, LRRC8A, SLC12A4, TMSB4X, SYT11, ADA2, RASSF2, ZCCHC9, IREB2, UBE2G1, DDX19A, ESAM, TAGLN2, CD93, HCLS1, IFITM3, CEBPG, FBXL17, GSN, SACK1D, PRKAR2B, PTGIS, MACO1, PALD1, SERPINH1, USP32, DCBLD1, ARAP3, CAB39L, MFAP2, NOL4L, CAP1, PHACTR4, PON2, UNC5B, PLXDC2, SACS, PIK3CD, VASH1, FADS2, CILP, PTGES3, KCNS3, TNFSF10, MYLK2, TMEM245, NLRC5, ATG16L2, FXR1, PLEKHG3, CMIP, PECAM1, P2RX6, S1PR1, FZD4, FOXS1, LIMS2, EPAS1, RAB7A, PRKAR1A, NHSL1, FOLR2, LAMA5, CEP85L, CRY2, RGCC, PTPN4, KIF26A, RAP2C, BMP1, KREMEN1, SERTAD2, NRROS, MXRA5, PEAR1, EIF1AX, FSCN1, SCAF8, VEZT, RAB5C, TSPAN9, FYCO1, GFM1, PINK1, RAP1GAP2, DEPDC7, TRIM32, PIEZO1, RNF125, GPSM3, RILPL2, SLFN13, XPOT, PCDH1, CD36, PTPRB, STOM, FKBP10, GBP4, ADCY4, GIMAP6, BCL6B, PKD1L1, EPB41L1, DIPK1B, PLEKHG2, BTNL9, ITM2A, PIK3R6, SEL1L3, SLC43A3, N4BP2L2, CECR2, KAT7, ATXN1, KDELR3, CHST1, RASD1, RBM48, XXYLT1, TCIRG1, FYN, HSPG2, TANC1, IGFBP2, PLCG2, FAM220A, SLC38A10, SHROOM4, KCP, EFNB3, ARHGDIB, PLXDC1, COL22A1, APP, KRR1, VIM, CSTB, CPNE2, LOC441239, PPP2R2A, COPS3, PYGB, MATCAP1, GJC1, ARHGEF26, SLCO3A1, HMCN1, VANGL1, EPB41, EHD4, MAPK6, FLT4, SPAG5, GRK5, MAPK11, DEK, RAB2A, CD209, TMEM163, GPX8, SLC24A1, EIF4A2, ALOX15B, RGL1, GALNS, UTRN, C20orf202, SEPTIN4, TMEM106B, SGIP1, ADM5, MYH10, SNAI3, PPP1R2, ADAM12, GIMAP7, SURF6, NDOR1, VAT1, HOXB3, S100A11, TUSC3, NCK1, HOXB7, ARPC5, FAR2, RAB3GAP1, PLS3, FNBP4, ATP8A1, NLRC3, KLHDC3, AFDN, JPH1, SP4, P2RY8, GIPC3, FXYD5, TNFRSF14, CBLL1, VIPR1, CAMK2N1, PLTP, EFNB2, HIP1, ERAP2, SEZ6L2, GATA3, TMEM88, SLC27A3, MED25, REC8, NIBAN2, CASC3, GPX3, SIRT7, DENND2A, LIPA, BRF2, LDB2, STEAP4, GABBR1, TGFB1I1, CARD6, HDAC1, LYN, NOTUM, PPP3R1, LRIF1, KL, SH2D3C, MITF, NPR1, S100A10, CDC20, TMEM150A, PCNP, DEPP1, FHL3, PNP, CHPF, CTSS, NOVA2, TDRP, CCDC80, GAS2L3, SPRED2, LAMA4, MMP28, EFCC1, COL6A1, ITGA1, AIF1, TCEA1, HAPSTR1, VILL, PARVG, LOX, MAPK4, OTUD6B, TES, MAP3K11, LCP1, RSL1D1, IL2RB, ATP6V1G1, TGFB1, TLR2, NAXE, CYGB, ATP8B1, TCF4, NAV1, BCAM, LIMD2, SOCS6, COL5A2, CD109, CAVIN2, FHL2, IL10RA, ANP32E, TRERF1, PRKCH, SLFN12, PRICKLE4, CTSD, LPCAT2, ADAMTS10, CAPN11, EFR3B, ABI3, MCUB, AGAP2, EDNRA, MMRN2, SCML1, POMT1, TMEM44, SGF29, GSDMD, GUCY1A1, MEOX2, PPP1R14A, MYCT1, NUDT14, OLFML3, HSPA12B, ESRRG, PIP4K2A, PAPSS2, MCTP1, EMCN, TJP1, HELZ2, RASAL3, GJA4, OLFML2A, ENPP2, PPARG, CD99, ADCYAP1R1, KIT, PPP6C, NIPAL3, RPS6KB1, ALPL, CCDC188, TP53I11, HABP2, DUSP4, DACH1, ASAP2, VSIR, SUV39H1, AQP1, NCOA7, TLR4, SH3KBP1, SIPA1, LONRF1, PHTF2, LOXL2, BPHL, ITGA2, CDH5, ADGRL1, NFE2L3, FKBP1A, PFKP, NDFIP2, APCDD1, LIPE, RUSC1, HIF3A, WDR43, TGM2, ZBTB46, N4BP3, S100A4, C1QC, RPL3, MCAM, SIPA1L2, CNST, RPL5, WIPF1, DUSP10, ITGA4, MYO1B, MAP3K12, NFATC3, KLHL5, DBNL, CD248, ARHGEF1, BMPR1B, TCEA3, NRN1, F2R, RCC2, HPCAL1, HYAL2, SOX7, TBX21, FHIP1A, GJA1, MYD88, PLXND1, CFD, YTHDF3, ESCO1, PRRG3, ADIRF, ATP10D, CAV1, PCK2, SHANK3, GNAI1, C1orf167, CSF1R, PRPF40A, ICAM2, GPIHBP1, ANO5, LIN9, TOM1, TTYH3, LFNG, GRN, SEPTIN11, MAP3K6, HTRA1, FAM184B, CPE, IFI27, MDN1, HEXIM1, SPTAN1, COL4A2, WBP11, GMIP, DLC1, COL18A1, RNASE1, SEPTIN8, FKBP9, S1PR3, MFSD6, SPON2, PKN3, ZNF197, EPHB4, SHISA5, LTN1, NOD1, PLCG1, KCNJ8, PRICKLE2, PAFAH2, SULF2, CLIC5, ADGRG1, IGFBP4, HIP1R, GRPEL2, ADAMTS7, CLEC14A, ERG, ASH1L, GATM, ACE, STARD9, CCM2L, GRAP, FREM2, EXOC3L1, COXFA4L2, RAMP2, CRYM, RIPOR3, CACNA1C, NPDC1, TM4SF1, MAP1A, CRKL, GBP3, ANK3, MKI67, YEATS2, CADPS2, PPIB, CTHRC1, HIRIP3, IVNS1ABP, ADGRB2, B3GNT2, DIPK2B, WAS, MYOF, SLC25A20, HIF1A, THRB, PEAK1, PNRC1, PTAFR, FABP5, ARHGAP25, ZNF273, VWA1, GASK1B, DTNA, RECQL4, ECSCR, C1orf162, FCER1G, F11R, GNB1, ELOVL5, SH3BGRL, TET3, ADSL, CCDC25, GLIPR2, CHST11, LRRC3B, MOB3B, HECW2, MVP, DCAF6, TMEM120A, COL5A1, MIF, DPY19L2, EMP2, SEMA5B, STRN3, UBE2V2, PLCB2, MKNK2, ARHGAP29, TSR1, VWF, TIMP2, ADGRL4, PRP4K, EEF1A1, CAAP1, SLC25A30, GNB4, FOXP1, COL28A1, CUL5, TMEM74B, KCND1, LCP2, PATL1, CYB5R3, COL1A1, MEIS3, GDPD5, NOTCH3

Column: 41467_2021_27153_MOESM10_ESM.xlsx-DEP_-_PNvsBL-DEP_by_T-TEST
Caption: classes and/or metabolic pathways (defined in Supplementary Data 6) as determined in Supplementary Data **7**  Supplementary Data 7
Genes (120): ALDH1B1, ISCA2, NDUFB5, SLC25A4, HSPA9, FUNDC2, ETFA, MECR, ACSF2, ECHS1, SHMT2, NDUFS1, MRPL18, MRPS17, IDH3B, FAHD1, NDUFA10, CPT1B, ATP5PF, LAP3, PDP1, ETFB, NDUFB9, SUCLG1, SLC25A11, APOOL, PLIN5, MPC2, NDUFB8, MT-ATP8, ATP5PD, ATP5PO, SUCLA2, IDH2, UQCRC2, SPRYD4, ACAT1, NDUFS2, TUFM, UQCRB, PMPCA, GPX1, COX6C, NDUFB4, SUCLG2, HSPD1, NDUFB11, NDUFA13, PITRM1, GFM1, NDUFS6, NLRX1, MAOB, TST, HCCS, IMMT, UQCRFS1, NDUFA5, FASTKD4, GRHPR, SDHA, OXSM, TOMM70, ACAA2, ACSL3, IARS2, NDUFB7, MGST3, HSD17B10, ME2, GRPEL1, IVD, HIBADH, GATD3, HIBCH, CISD1, COX5B, FH, NAXE, SLC25A12, ATP5F1B, NNT, HSPE1, VDAC3, IDH3A, TXN2, ALDH7A1, HINT2, TACO1, MT-CO3, DCXR, PRDX5, COX6B1, NDUFC2, HMGCL, PPIF, NDUFS4, ADHFE1, FHL1, FAHD2A, HARS2, IDH3G, ATP5F1A, TRAP1, MDH2, UQCRC1, CLPX, MRPS27, CLPP, HSD17B8, TIMCC, DECR1, AK3, MT-ND5, ALDH4A1, ACO2, SDHB, NDUFA7, NDUFS5, HADH

Column: 41467_2021_27153_MOESM10_ESM.xlsx-DEP_-_PNvsBL-DEP_by_T-TEST_w_in_ANOVA
Caption: classes and/or metabolic pathways (defined in Supplementary Data 6) as determined in Supplementary Data **7**  Supplementary Data 7
Genes (102): FAHD2A, HSPE1, HSD17B8, CPT1B, CISD1, NDUFS4, LAP3, TACO1, FHL1, SUCLA2, NDUFA13, ACAA2, NDUFB5, MT-CO3, TIMCC, IARS2, HINT2, SPRYD4, SUCLG1, HARS2, AK3, NDUFA10, APOOL, FAHD1, UQCRFS1, VDAC3, FH, ADHFE1, PMPCA, CLPP, MDH2, ETFB, NLRX1, NDUFS6, ALDH1B1, NAXE, NDUFB4, ATP5F1B, DCXR, TUFM, HIBCH, ACAT1, ATP5F1A, GFM1, MT-ND5, HADH, ME2, TRAP1, ALDH4A1, IVD, GRPEL1, ALDH7A1, MAOB, SDHB, SHMT2, FASTKD4, IDH3B, PLIN5, SLC25A12, IDH2, SLC25A4, MRPL18, UQCRC1, ACSF2, ATP5PF, HSD17B10, HSPA9, TXN2, DECR1, SUCLG2, FUNDC2, NDUFC2, ACSL3, OXSM, ECHS1, NDUFB7, NDUFS2, ATP5PO, HMGCL, NDUFB11, UQCRB, ETFA, NNT, IDH3G, GATD3, HCCS, UQCRC2, TOMM70, TST, IDH3A, PRDX5, ACO2, GRHPR, ATP5PD, GPX1, MRPS27, IMMT, PPIF, MECR, SDHA, HSPD1, MGST3

Column: 41467_2021_27153_MOESM10_ESM.xlsx-DEP_-_PHvsPN-DEP_by_T-TEST
Caption: classes and/or metabolic pathways (defined in Supplementary Data 6) as determined in Supplementary Data **7**  Supplementary Data 7
Genes (35): BCS1L, MRPL4, ACSL1, ALDH7A1, ABCB7, COQ9, COX19, HAGH, TIMMDC1, TIMM50, IARS2, YARS2, GPX4, ALDH2, NUBPL, DLD, COA3, FECH, CYCS, COMTD1, ALDH9A1, IVD, FHL1, ACSF2, ACAT1, COQ8A, GPD2, COQ7, CKMT2, TIMM44, GFM1, MACROD1, ME2, ALDH4A1, L2HGDH

Column: 41467_2021_27153_MOESM10_ESM.xlsx-DEP_-_PHvsPN-DEP_by_T-TEST_w_in_ANOVA
Caption: classes and/or metabolic pathways (defined in Supplementary Data 6) as determined in Supplementary Data **7**  Supplementary Data 7
Genes (34): FECH, GPD2, IVD, TIMM44, COQ8A, COQ7, GPX4, FHL1, MRPL4, CYCS, ALDH4A1, ACSF2, L2HGDH, ALDH9A1, IARS2, COA3, COQ9, ACAT1, YARS2, CKMT2, DLD, TIMMDC1, ALDH2, GFM1, ALDH7A1, HAGH, ME2, ACSL1, MACROD1, COMTD1, ABCB7, NUBPL, COX19, BCS1L

Column: 41467_2021_27153_MOESM10_ESM.xlsx-DEP_-_PHvsBL-DEP_by_T-TEST
Caption: classes and/or metabolic pathways (defined in Supplementary Data 6) as determined in Supplementary Data **7**  Supplementary Data 7
Genes (155): MLYCD, TIMCC, HSPB1, MTIF2, MTX1, HADHB, NDUFA2, ETFA, MRPL44, NDUFS4, PYURF, COQ9, ACSL3, MRPL47, PGK1, MSRB2, TOMM70, ATPAF1, HAGH, FASTKD4, SDHB, MRPS27, FUNDC2, MRPL20, ECSIT, FAHD1, COQ5, TIMMDC1, ATP5MJ, NFU1, BCL2L13, PCCB, SUCLG1, PMPCA, ADHFE1, COQ6, PPIF, ETFB, UQCRC2, GSTK1, MRPS17, DLAT, MACROD1, SCCPDH, TUFM, HDHD5, CYB5B, CHCHD3, LAP3, COA3, SLC25A5, ABHD11, ABCB7, IDH3G, ATP5MG, MRPL41, MTFP1, SMDT1, AK3, MTX2, PLGRKT, ETFDH, HINT2, UQCRB, NDUFC2, L2HGDH, YARS2, UQCRC1, CKMT2, MRPS22, VDAC3, GCDH, UQCRFS1, CISD1, HSD17B10, OXSM, FECH, TST, HSPE1, COMTD1, SDHA, NIPSNAP2, SOD2, ALDH1B1, HCCS, RPS3, HSDL2, AUH, LDHD, IDH3A, MRPL4, PDK2, TRAP1, LACTB, GRPEL1, RAB11B, ACSL1, TACO1, TIMM44, ATP5F1B, NDUFA13, GPD2, MRPS5, VDAC1, HNRNPK, SHMT2, SIRT3, FHL1, CS, APOO, DCXR, TSFM, ATP5F1A, DHODH, MAOB, SUCLG2, GPX4, ALDH3A2, OMA1, NLRX1, MT-ND5, FAHD2A, NDUFAF7, HSPD1, PRDX5, GLUD1, GRHPR, LAMC1, HIBCH, PTCD3, COQ8A, SAR1B, SAMM50, GATD3, ACAD9, DECR1, HSPA9, APOOL, SUCLA2, CYB5R3, MECR, HMGCL, ACAA2, MMAA, MGST3, COX19, HADHA, CANX, NAXE, COQ7, IMMT, IDH3B, NUBPL, RTN4IP1, MCU

Column: 41467_2021_27153_MOESM10_ESM.xlsx-DEP_-_PHvsBL-DEP_by_T-TEST_w_in_ANOVA
Caption: classes and/or metabolic pathways (defined in Supplementary Data 6) as determined in Supplementary Data **7**  Supplementary Data 7
Genes (132): HSPD1, MRPS27, IDH3B, MTX1, SOD2, UQCRC1, COQ9, UQCRC2, ACAA2, SUCLG1, RAB11B, DECR1, PGK1, ECSIT, MRPL4, TSFM, FECH, APOOL, CANX, PDK2, IDH3G, ETFA, OXSM, MRPS22, HCCS, NIPSNAP2, ADHFE1, MACROD1, HSPE1, RPS3, HDHD5, MGST3, SDHB, HINT2, DHODH, LDHD, NFU1, MTX2, TACO1, SCCPDH, SDHA, ACSL3, GCDH, NDUFA13, HIBCH, COQ5, HADHA, NDUFA2, DLAT, ACSL1, ACAD9, PPIF, GRPEL1, TUFM, OMA1, COA3, SUCLG2, TRAP1, CISD1, COX19, MTFP1, MCU, HMGCL, NAXE, GPX4, ALDH3A2, HSPB1, LAP3, GRHPR, HNRNPK, COMTD1, GATD3, UQCRB, SUCLA2, YARS2, GSTK1, NDUFC2, CS, ALDH1B1, IDH3A, CYB5B, MT-ND5, MLYCD, MAOB, HSPA9, CHCHD3, SAR1B, AK3, MECR, CYB5R3, GPD2, SHMT2, FUNDC2, TOMM70, PTCD3, MRPS5, PRDX5, ABHD11, NUBPL, DCXR, L2HGDH, ETFDH, TIMCC, TIMM44, VDAC1, FAHD2A, ATP5F1A, COQ8A, SLC25A5, HAGH, TIMMDC1, FASTKD4, ATPAF1, ABCB7, NDUFS4, CKMT2, TST, HSD17B10, LACTB, IMMT, NLRX1, FHL1, ATP5F1B, FAHD1, COQ7, VDAC3, ETFB, UQCRFS1, ATP5MJ, MTIF2, PMPCA, APOO

Column: 41467_2021_27153_MOESM10_ESM.xlsx-DEP_-_PRvsBL-DEP_by_T-TEST
Caption: classes and/or metabolic pathways (defined in Supplementary Data 6) as determined in Supplementary Data **7**  Supplementary Data 7
Genes (118): DCXR, TST, NDUFAF3, GCDH, NIPSNAP2, FAHD1, VDAC3, DECR1, ACSS1, DHTKD1, ALDH9A1, MAOB, LACTB, HSPE1, COQ9, FECH, MRPS17, TOMM70, MTX1, ABCB7, PLGRKT, L2HGDH, VDAC1, LAP3, MTFP1, IDH3B, ATAD1, GPD2, SLC25A12, AKAP1, MRPL37, UQCRC1, PMPCA, COQ5, HARS2, GATD3, SIRT3, APOOL, SUCLG2, TIMM44, IDH3A, HSD17B10, COQ7, MLYCD, HMGCL, MIPEP, ETFA, RAB11B, GSTK1, LDHD, IMMT, TRAP1, UQCRB, CKMT2, TSFM, TMEM11, MRPS27, FAHD2A, SPRYD4, SOD2, NAXE, CS, MRPL4, ABHD11, VDAC2, NDUFB5, GRPEL1, ECSIT, COMTD1, GRHPR, SDHB, HSPD1, CYB5B, HCCS, ACAA2, AFG3L2, IDH2, CISD1, IDH3G, PRDX5, UQCR10, MRPL18, MECR, ETFB, NDUFA2, SHMT2, HINT2, ECHS1, ACAD9, MCEE, ALDH1B1, NLRX1, HAGH, CLYBL, SDHA, FUNDC2, ADHFE1, COQ8A, MGST3, CYB5R3, UQCRFS1, COX19, SUCLG1, FHL1, PPIF, ETFDH, MACROD1, ECHDC1, TACO1, HDHD5, NFU1, MTIF2, AK3, HIBCH, ECH1, HSPA9, TUFM, YARS2

Column: 41467_2021_27153_MOESM10_ESM.xlsx-DEP_-_PRvsBL-DEP_by_T-TEST_w_in_ANOVA
Caption: classes and/or metabolic pathways (defined in Supplementary Data 6) as determined in Supplementary Data **7**  Supplementary Data 7
Genes (105): MRPS27, HSPD1, VDAC3, NLRX1, UQCRC1, LACTB, ETFDH, HCCS, TACO1, GATD3, LAP3, NFU1, MGST3, TST, TSFM, TUFM, MTX1, SLC25A12, VDAC1, GRHPR, UQCR10, COMTD1, MCEE, COQ9, MRPL4, ABCB7, HSPE1, ALDH1B1, FAHD2A, ETFB, PRDX5, PPIF, GCDH, AK3, DECR1, HDHD5, TOMM70, MRPL18, UQCRB, UQCRFS1, SHMT2, L2HGDH, GSTK1, CYB5R3, SPRYD4, HIBCH, SUCLG2, IDH2, HSD17B10, LDHD, MLYCD, FHL1, HAGH, COX19, COQ8A, FUNDC2, MAOB, IMMT, RAB11B, ALDH9A1, MACROD1, COQ5, IDH3B, ECSIT, NDUFB5, MECR, DCXR, SDHA, IDH3G, TMEM11, IDH3A, PMPCA, MTIF2, NDUFAF3, CISD1, MTFP1, HSPA9, APOOL, HINT2, ACAD9, SUCLG1, ATAD1, COQ7, ECHS1, ETFA, ABHD11, NIPSNAP2, CKMT2, HMGCL, FECH, NDUFA2, SOD2, HARS2, ADHFE1, CS, TIMM44, ACAA2, FAHD1, CYB5B, YARS2, GPD2, TRAP1, SDHB, NAXE, GRPEL1

Column: 41467_2021_27153_MOESM10_ESM.xlsx-DEP_-_PRvsPN-DEP_by_T-TEST; 41467_2021_27153_MOESM10_ESM.xlsx-DEP_-_PRvsPN-DEP_by_T-TEST_w_in_ANOVA
Caption: classes and/or metabolic pathways (defined in Supplementary Data 6) as determined in Supplementary Data **7**  Supplementary Data 7
Genes (26): ME2, BCS1L, ABCB7, ACSL1, CKMT2, NDUFB4, GFM1, FECH, MT-ND5, UQCR10, ALDH1B1, ACOT9, ACAT1, YARS2, COQ9, TIMMDC1, ALDH9A1, L2HGDH, VDAC1, MT-CO3, COQ7, ALDH4A1, GPD2, CLPP, COMTD1, SLC25A3

Column: 41467_2021_27153_MOESM10_ESM.xlsx-DEP_-_OXPHOS_assembly_factors-PN-BL_DEP_ANOVA_T-TEST; 41467_2021_27153_MOESM10_ESM.xlsx-DEP_-_OXPHOS_assembly_factors-PH-PN_DEP_ANOVA_T-TEST; 41467_2021_27153_MOESM10_ESM.xlsx-DEP_-_OXPHOS_assembly_factors-PR-PH_DEP_ANOVA_T-TEST; 41467_2021_27153_MOESM10_ESM.xlsx-DEP_-_OXPHOS_assembly_factors-PH-BL_DEP_ANOVA_T-TEST; 41467_2021_27153_MOESM10_ESM.xlsx-DEP_-_OXPHOS_assembly_factors-PR-BL_DEP_ANOVA_T-TEST; and 1 more
Caption: classes and/or metabolic pathways (defined in Supplementary Data 6) as determined in Supplementary Data **7**  Supplementary Data 7
Genes (10): NUBPL, BCS1L, COX19, NDUFAF3, ECSIT, ATPAF1, TIMMDC1, ACAD9, TACO1, COA3
